Source: Rummagene, which extracts columns of genes from supplementary tables. Genes are given as human symbols even where the study used another organism, and not in the table's order.

Genes (8): F2, F9, F5, F7, F10, ATP5PF, F3, F8
Column: biomimetics-09-00596.nxml-Table_4-Fun

Paper: PMC11504337
